Paper: PMC13811817
Gene lists read by software from the paper's tables and supplementary files (Rummagene). Names were converted to human gene symbols, whatever the organism studied; row order is not kept.

Column: 41598_2026_69604_MOESM2_ESM.docx-0-Gene
Genes (9): ANKLE1, ANKRD23, CD84, ERLEC1, MUC3A, PIK3CA, RPL31, SPG7, ZNF444

Column: 41598_2026_69604_MOESM2_ESM.docx-1-Gene
Genes (5): CTNNA1, ITGB1, KRIT1, PIK3CA, SP1

Column: 41598_2026_69604_MOESM2_ESM.docx-2-Gene
Genes (11): CCM2, KLF2, KLF4, KRIT1, MAP2K5, MAP3K3, MAPK7, PDCD10, PIK3CA, SP1, TLNRD1
